Paper: PMC7085934
Gene lists read by software from the paper's tables and supplementary files (Rummagene). Names were converted to human gene symbols, whatever the organism studied; row order is not kept.

Column: v1.xml-TABLE_2-Gene_s
Genes (12): ANKRD13A, ARHGEF7, C1QL1, MAP9, HTRA3, MYOD1, NEUROG1, IL12B, DDAH1, SH3BGRL2, PSMC1, ADARB2
